Paper: PMC12112447
Gene lists read by software from the paper's tables and supplementary files (Rummagene). Names were converted to human gene symbols, whatever the organism studied; row order is not kept.

Column: ijms-26-04825.nxml-Table_2-Unnamed_0
Genes (5): IL10, IL27, IL17A, CXCL9, HMGB1
